Paper: PMC9895946
Gene lists read by software from the paper's tables and supplementary files (Rummagene). Names were converted to human gene symbols, whatever the organism studied; row order is not kept.

Column: fphar-14-1110146.nxml--Gene_symbol
Caption: kit (Thermo Fisher Scientific) was used for RT-qPCR detection with primers synthesized by Invitrogen (**Table 1**)  Primers sequence for qRTPCRARFKBP5PSAKLK2S100PTMPRSS2GPX4BaxBcl2Caspase-3Beta-actin
Genes (6): AR, FKBP5, GPX4, KLK2, S100P, TMPRSS2
